Source: Rummagene, which extracts columns of genes from supplementary tables. Genes are given as human symbols even where the study used another organism, and not in the table's order.

Genes (11): BBS2, CCDC57, CSNK1D, FBXO9, NIT2, RAB15, SF3B1, TMEM138, VCP, VPS28, WDR13
Column: mmc1.pdf-33-Top_target_Genes_with_IR_events

Genes (8): ABLIM1, CCDC57, IQCB1, KATNIP, NIN, SF3B1, VPS28, WDR13
Column: mmc1.pdf-34-Gene

Genes (117): ABI1, ABI2, ABLIM1, AFDN, AKAP9, ALG13, AMPH, ANK3, AP1B1, AP1S2, AP2A1, APBB1, APP, ARHGEF10L, ARHGEF7, ARVCF, ASPH, ATP2B1, BIN1, CACNB1, CADM1, CCDC136, CERS5, CHCHD3, CHPT1, CLASP1, CLIP1, CLTB, CSTF2, CTNND1, DCTN1, DCTN2, DCTN4, DIP2A, DPF2, DTNB, DVL1, DYNC1I2, EMC1, EPB41L1, EPN1, ERGIC3, EXOC7, FHL1, FMNL2, GABBR1, GRAMD1A, GTF2I, INTS10, KANSL3, KCTD17, KIDINS220, KIF1B, L1CAM, MACF1, MADD, MAGI1, MAPK8IP3, MARK4, MAST2, MEAF6, MICAL3, MINK1, MPZL1, MYO18A, NCAM1, NEO1, NKAIN4, NRCAM, NSMF, OCIAD1, PACSIN2, PAK4, PARP6, PFKFB3, PHF21B, PHLDB1, PICALM, PLEC, PORCN, PPFIA1, PPFIA3, PSAP, PTK2, PTPRD, PTPRF, PTPRS, PTPRU, RAPGEF1, RAPGEF6, REEP6, RPS24, SBF1, SFT2D1, SGCE, SH2B1, SH3GLB2, SH3PXD2B, SHANK3, SHF, SIDT2, SLC12A7, SLC25A25, SMARCA1, SRC, SULT4A1, SYNGAP1, TACC2, TBC1D9B, TMEM184B, TPD52L2, TPM1, TPM3, TTC7A, UNC13B, VDAC3, ZFYVE27
Column: mmc3.xlsx-coordinated_events-ENB

Genes (125): AAAS, ABCD4, ABHD11, ACAD8, ANAPC5, ARL6IP4, ATAT1, ATXN2L, B4GALT3, BAP1, BBS2, BDH2, CCNL2, CD2BP2, CDC42SE1, CIAO1, CLN3, COMMD3, CREB3L4, DDB2, DDX23, DDX39B, DERL3, DKC1, DNM1L, DPAGT1, DPF1, DPP3, DPP9, EMD, EXOSC8, FAHD2A, FAN1, FBXL6, FBXO9, FBXW5, FHOD1, FLOT1, FOXRED1, FTSJ1, GADD45G, GALE, GAPDH, GBA2, GCDH, GNL3, GSS, GSTK1, HAX1, HCFC1R1, HNRNPA2B1, HSD11B1L, IDI1, ILF3, IMP4, IRF3, ISCU, JTB, KIF22, LUC7L, LYPLA2, MAGED2, MAPK7, MCM7, MED12, MED23, MKS1, MLX, MPDU1, MRRF, NARS1, NDUFAF7, NIT2, NONO, NOP2, NXF1, OAZ1, OCEL1, PDCD2, PDXDC1, PEX1, PFKM, PHPT1, PIDD1, PIH1D1, PNISR, POLD4, POLR2G, PSMC3IP, PSMC4, PYCR1, RAB15, RAF1, RASSF4, RBM25, RBM5, RPAIN, RPS7, RSRC2, RUFY1, RUSF1, SF3B1, SMYD2, SPSB3, SRRT, SRSF11, STAMBP, STAT5B, TEDC2, TMEM138, TSEN54, TTC38, TTC7A, TUBE1, USP11, USP14, WBP1, WDR13, WDR55, WDR73, WDR91, WDTC1, YY1AP1, ZFC3H1, ZNF263
Column: mmc3.xlsx-inclusion_gap-ENB

Genes (69): ABHD14A-ACY1, ACAA1, ADAM15, AKIP1, AMT, AMZ2, ARHGAP39, ARMCX6, ATAT1, AUH, BAX, BIN1, C2CD5, CCDC57, CCNL2, CD46, CENPV, CHTOP, CSNK1D, CTSA, DDB2, DELE1, DVL2, EEF1A1, FAHD2A, GGA1, GPATCH4, GSTK1, HARS2, HAX1, HSD11B1L, INO80E, ISCU, KHDRBS2, LIN37, MAP3K12, MAX, MRPS5, MTA1, NAA10, NDUFA3, NEK9, NPEPPS, PHPT1, PIDD1, PIH1D1, POLD4, POLM, POLR2G, PSMG3, PYCR1, RPAIN, RPL17, RPS7, SLC66A2, SPAG4, TAFAZZIN, TEDC2, TMEM91, TPM1, TSEN54, TTC38, VCP, WBP1, WDR11, WDR55, WNK2, XPO1, ZNF276
Column: mmc3.xlsx-cytoplasm_activation-ENB

Genes (21): ABCD4, ALG9, ANKRD10, FAHD2A, FAM193B, FBRSL1, GSTM4, HDAC10, HS1BP3, IQCB1, KATNIP, KCTD15, LMF2, MCMBP, MEMO1, PFKL, TMEM150A, TNRC6A, UIMC1, VPS28, ZNF277
Column: mmc3.xlsx-cytoplasm_repression-ENB

Genes (314): AASDH, ABHD14A-ACY1, ACACA, ACIN1, ADAM23, ADAMTS14, ADAMTS9, ADAT2, ADGRL2, AHCYL1, AK7, AKR1E2, ANK2, ANKRD28, ANKRD54, ANKS3, APEH, ARAP1, AREL1, ARFGEF1, ARHGEF40, ARL1, ARL16, ASAP2, ASL, ASPDH, ATP13A3, ATP5MC2, ATP5PD, ATP7B, ATXN2L, AUP1, BACC1, BANF1, BCL2L13, BCS1L, BMAL2, BRF1, C11orf98, C12orf75, C18orf32, C22orf39, CACNA2D2, CALHM2, CALU, CAPN5, CCDC136, CCDC183, CCDC33, CCT6A, CCT8, CDC14B, CDK20, CEP250, CEP44, CFAP410, CHCHD5, CLASP2, CLK2, CLMB, CLSTN1, CLTA, CNOT10, COA1, COPS7B, COPZ2, CORO6, CPT1B, CPT1C, CRYZ, CSDE1, CTBP2, CUEDC2, CUL9, CWC15, DBN1, DBNL, DDIT3, DDX39B, DENND5A, DGKA, DGKZ, DHRS3, DIABLO, DMPK, DNM1L, DNMT3A, DPAGT1, DPH5, DROSHA, EHMT2, EIF3G, EIF3I, EIF4G1, ELAVL4, ELN, EML5, EPB41L3, ERC1, F12, FABP6, FBF1, FEZ2, FLOT2, FPGS, GAA, GABBR1, GDAP1, GEN1, GFPT2, GIGYF1, GINS1, GLG1, GNAS, GNB1, GNL1, GPS2, GUK1, HAGHL, HAND2, HDAC10, HDGF, HGS, HIBCH, HNRNPA2B1, HSPA9, ID2, IFI27L1, IGSF9B, IMPDH2, INTS14, IP6K2, IRF3, ISOC2, JPT1, KCNMA1, KIF3A, KIF9, KMT5A, KMT5B, KRR1, L1CAM, LAMB1, LRRC37B, LSM10, LSM6, LUC7L3, MANBA, MAP2K2, MAPK8IP3, MAPKAPK2, MAPKAPK5, MARCHF5, MBD1, MED13L, MED25, MELK, METTL2B, MIF4GD, MIOS, MLLT10, MMP1, MOK, MORF4L1, MROH6, MRPL20, MSI2, MTFP1, MTX1, MYD88, NAB2, NAT9, NCAM1, NDUFAF6, NDUFV2, NEU1, NME4, NOL7, NOMO1, NPIPB4, NRCAM, NSUN7, PACRGL, PAXX, PCBP3, PCBP4, PDIK1L, PDXDC1, PFN1, PHKG2, PIAS2, PISD, PLD2, PLEKHA6, PLEKHH2, PNISR, POLL, POLM, POLR2G, POLR2H, PPFIBP1, PPME1, PPP1R26, PRCC, PRKD3, PSMC1, PSMC6, PSME3, PSRC1, PTEN, PTMA, PTMS, PTPN12, PTPN13, R3HDM2, RABEP1, RACK1, RAD52, RALGPS1, RAPGEF4, RCC1, RFC4, RGS19, RGS4, RHEB, RIPOR1, RMP64, RNF2, RNPEP, RPF1, RPL10A, RPL30, RPL39, RPL41, RPLP0, RPLP1, RPS2, RPS25, RUFY3, RUNX1T1, RUVBL2, RWDD3, SAC3D1, SCN2A, SCRN2, SCYL1, SDAD1, SEC31A, SEMA4C, SERF2, SERPING1, SETMAR, SF3B2, SFPQ, SFSWAP, SFT2D2, SGIP1, SLC22A17, SLC25A29, SLC35B3, SLC9A5, SMAD4, SNAP91, SNRNP70, SORCS1, SPATA6, SPG11, SPG7, SRRM3, STARD9, STAU2, STING1, STRA6, SULT4A1, SYCP2, TADA3, TAF15, TAGLN, TENM4, TESK1, TIAM1, TMEM260, TMEM9, TMX2, TNIP2, TOP2B, TOR1AIP2, TPTEP2-CSNK1E, TRAPPC4, TRIM39-RPP21, TRMT10B, TRPC4AP, TRPT1, TUSC3, UBE2R2, UBR1, UBXN1, VEGFB, VPS28, VPS51, WARS1, WDR45B, WDR53, WDR54, YPEL5, YWHAE, ZMYM4, ZNF133, ZNF232, ZNF316, ZNF536, ZNF717, ZNF76, ZZZ3
Column: mmc4.xlsx-RA-related_splicing_events-geneSymbol

Genes (307): ABCF3, ACTG1, ADAMTSL4, ADNP, AGAP2, AHCYL1, AK7, AKR1E2, ALDOA, ANKRD13D, ANKRD6, ANKS3, ANLN, ARFRP1, ARHGAP9, ARIH1, ARRDC1, ARVCF, ASGR1, ASPDH, ATG16L2, B3GALNT2, B4GALT4, BCL2L13, BECN1, BIVM, BPHL, C11orf98, C18orf32, C22orf39, CALM3, CANX, CAPN15, CARF, CBR4, CCDC191, CCDC30, CCNI, CCNJ, CCT6A, CCT7, CCT8, CDC14B, CDK20, CDK5, CENPX, CERS2, CHTF8, CLN3, CNOT10, CNTROB, COA1, COL6A2, COMMD4, CORO6, COX11, CPSF3, CPSF7, CPT1B, CSK, CSNK1G3, CTBP2, CUL9, DAG1, DCXR, DDB1, DDIT3, DDX5, DEPDC5, DGKA, DKK3, DNMT3A, DPH7, DROSHA, DYNLL1, EDEM2, EED, EEF1A1, EIF4B, EIF4G1, EML5, EML6, ENTR1, ERI3, ETV1, EVA1A, EWSR1, FAM228B, FCSK, FERMT2, FHIP2B, FLNA, FLOT1, FTH1, FUBP1, FUBP3, GAR1, GFPT2, GIGYF1, GLT8D1, GNB1, GNL1, GPR137B, GRIA2, GRIPAP1, GTPBP2, GTPBP4, H3-3B, HIRIP3, HMGN5, HMOX2, HNRNPA2B1, HNRNPH1, HNRNPH3, HNRNPK, HPCAL1, HRAS, HYOU1, IFTAP, IGFBP6, IMMP1L, IMPDH2, INPPL1, IRAK1, IRF7, ISCA1, ITGB1BP1, ITIH4, JDP2, JPT1, KDM1B, KIF9, KREMEN1, KRR1, LAMB1, LARP7, LIMD2, LOC128125816, LTBP4, MAK16, MAP2, MAP2K2, MARCHF5, MATCAP1, MCRS1, MDK, METTL3, MICAL1, MICU2, MICU3, MPV17, MROH6, MRPL48, MSH5, MTX2, MYD88, MYEF2, MYO19, NAA40, NASP, NCALD, NDUFAF6, NEDD1, NFATC3, NINL, NOC2L, NOL7, NOMO1, NONO, NOSIP, NUDC, OBSL1, OCIAD1, ODC1, ORC6, P4HA2, PAQR6, PCBP3, PCBP4, PCMTD1, PFN1, PHF1, PHYHIPL, PIKFYVE, PKN1, PLEKHA8, PLXNB2, PLXND1, PNCK, PNISR, PNPLA6, POLQ, POLR2H, POU6F1, PPFIA1, PPIL2, PQBP1, PRKD3, PSMC5, PSMC6, PSME1, PSME3, PTGES3, PTMA, PTPN12, PYCR2, QTMAN, RAB11FIP3, RABEP1, RABGGTA, RACK1, RANBP17, RBM26, RCC1, RECQL, RET, RGS4, RIF1, RIMBP2, RIPOR1, RMC1, RNF167, RPL10, RPL10A, RPL18, RPL18A, RPL36A, RPL39, RPL41, RPL6, RPLP0, RPRD1A, RPS11, RPS2, RPS20, RPS24, RPS26, RPS27L, RWDD3, S100A13, SAC3D1, SCRN2, SCYL1, SELENOS, SEMA3D, SETMAR, SF3B2, SFPQ, SH3GLB2, SIRT6, SKA2, SLC17A5, SLC25A26, SLC25A35, SLC2A11, SLC30A6, SLC35B3, SLC6A9, SMARCA4, SMARCC2, SMARCD2, SNRNP200, SNX14, SORBS2, SPATA6, SPATS2, SRSF9, STAC3, STAMBP, TACC3, TADA3, TEAD4, THSD7A, TMC6, TMEM150A, TMEM260, TMEM9, TMEM98, TPTEP2-CSNK1E, TRIM37, TRIM39-RPP21, TRIM41, TRPT1, TSNAXIP1, TSTD1, TUBGCP2, TUSC3, TXNIP, UBE2R2, UBE2Z, USP54, VEGFB, VLDLR, VSIG10, ZC3H15, ZFAND6, ZMYM4, ZMYM5, ZNF211, ZNF266, ZNF512, ZNF558, ZNF562, ZNF608, ZNF688, ZNF84, ZYX
Column: mmc4.xlsx-CEN-related_splicing_events-geneSymbol

Paper: PMC13782921
